Source: Rummagene, which extracts columns of genes from supplementary tables. Genes are given as human symbols even where the study used another organism, and not in the table's order.

Genes (19): BRCA1, CEP128, CEP170B, CEP41, KIF11, KIF20A, KIF23, KNSTRN, NDE1, NIN, SDCCAG8, SFI1, SPAG5, SUV39H1, TACC3, TOP2A, TOPBP1, TPX2, TUBB2B
Column: oncotarget-07-62814.nxml--PROMOTION_OF_ANEUPLOIDY
Caption: Differentially expressed mRNA important for regulating proliferative control by altering genes for proliferative enzymes and miscellaneous proliferative proteinsGeneEnzymatic Activity#ADAMTS1BRCA1#DUSP1DUSP4DUSP10^#DYRKPDIA4PPP6C^PRUNEPTPRKTENC1#TIMP2Other#CAV1CRLF3EPB41L3FOSL1Gpnmb#NPM1PHF10SDC1UBN1

Genes (13): BRCA1, CRLF3, DUSP10, DUSP4, EPB41L3, FOSL1, PDIA4, PHF10, PPP6C, PTPRK, SDC1, TNS2, UBN1
Column: oncotarget-07-62814.nxml--PROLIFERATIVE_CONTROL

Genes (9): CCNE2, CDKN1B, CDKN1C, E2F2, E2F7, ERBB2, FGFR3, HDAC4, MET
Column: oncotarget-07-62814.nxml--Unnamed_1

Paper: PMC5325330
